Gene lists read by software from the paper's tables and supplementary files (Rummagene). Names were converted to human gene symbols, whatever the organism studied; row order is not kept.

Genes (19): ATF1, ATF3, CITED2, CREB3L2, DLX2, EED, EGR2, EOMES, ETS2, GLI3, ID4, NEUROD1, NFIL3, NOTCH1, PAX6, SOX2, SOX4, SP3, TWIST1
Column: fncel-08-00437.nxml--PAIR1_P1
Caption: The results of the cell fate determinant pair analysis are shown in Table **2**  Cell fate determinant pairs predicted for SGZ to GCL and SVZ to OBSOX2, SRRT, SOX2-SRRT PairID4, TCF3SOX2NEUROD1SOX4NOTCH1ATF3LHX2CREBBPSOX2, FOXO1EOMESPAX6PAX6, NFIADLX2, SMAD3PAX6, ARGLI3, SALL1

Genes (30): AR, ARID2, BATF3, BRCA1, CARM1, CREBBP, CXXC1, EGR1, FOXO1, HIC1, KAT2A, LHX2, NCOR1, NFIA, NFIL3, PCGF2, PPARGC1A, PRDM5, RELA, RORC, RUNX2, SALL1, SMAD3, SMARCA4, SNAI2, SP1, SRRT, STAT6, TCF7L2, ZFX
Column: fncel-08-00437.nxml--PAIR2_P2

Genes (9): ATF3, CREBBP, EOMES, LHX2, NEUROD1, NOTCH1, PAX6, SOX2, SOX4
Column: fncel-08-00437.nxml--Gene_Pair_association_with_neurogenesis

Genes (590): AAK1, AANAT, ABCB4, ABCB7, ABCC3, ABCD2, ABCG1, ABCG2, ABLIM1, ACADL, ACADVL, ACAT1, ACLY, ACO1, ACTA1, ACTA2, ACTG2, ADARB1, ADGRE1, ADGRG1, ADRM1, ADSL, AGAP1, AK1, AK2, AK3, AKT1S1, ALK, ALPL, ANGPTL4, ANKRD13C, AP1G1, AP3D1, AP3S2, ARF4, ARHGEF7, ARID4A, ASPM, ATAD3A, ATE1, ATG5, ATM, ATP6AP2, ATP9A, AXL, AZGP1, BANF1, BANP, BAZ2A, BCAS2, BCLAF1, BDKRB1, BDNF, BET1L, BLVRA, BMP1, BMPR1B, BNIP2, BOK, BOP1, BRD8, C1QBP, C1QTNF1, C4A, C9orf78, CACNA1G, CACNB3, CADPS, CALB1, CAND1, CASK, CBX7, CCDC47, CCDC80, CCS, CD4, CD74, CD79A, CD82, CDADC1, CDC25C, CDC45, CDC73, CDCA7, CDH1, CDH4, CDK7, CDON, CEL, CELF1, CEP350, CHD1, CHD7, CHL1, CIDEA, CISH, CKS1B, CLCN3, CLEC11A, CLIP1, CLK1, CLK4, CLN3, CNP, COASY, COL1A2, COL5A2, COMTD1, COP1, COPA, COPS6, COQ5, COX14, COX16, CRABP1, CRELD2, CSF1, CTDP1, CXCR4, CYP11A1, CYP11B1, CYP19A1, CYP21A2, CYP2J2, CYP4B1, DAD1, DAPK2, DARS1, DDC, DDX3X, DEDD, DFFA, DHCR7, DHFR, DHRS3, DKK3, DLX1, DLX2, DLX3, DMAP1, DNAAF4, DNAJC10, DNAJC15, DNMT3A, DOCK7, DOK2, DPF2, DRAM2, DUSP1, DUSP19, ECT2, EDEM1, EDF1, EDNRB, EEPD1, EGFR, ELF3, ELOVL2, ENAH, ENO3, EPAS1, EPC1, EPHX2, ERCC4, EXO1, EZH2, FAAH, FECH, FEM1B, FEN1, FGF4, FGFR3, FHL2, FKBP1B, FMO1, FOLR1, FOXO3, FOXO4, FRMD8, FRYL, FUS, FXR1, FZD1, FZD4, GAD1, GBA2, GCGR, GDNF, GEM, GINS2, GIP, GOLGA7, GOLT1A, GPI, GPR37, GRAMD2B, GRB10, GRB7, GRID2, GSTM1, GSTM2, GSTM3, GTF2I, HADHA, HBB, HBG1, HBS1L, HCCS, HCN3, HCN4, HDAC2, HDDC2, HES6, HIC1, HIF1A, HIPK1, HIVEP2, HK1, HLA-DMA, HLA-DRB1, HLA-G, HMGCS2, HNRNPAB, HOOK1, HOXA7, HOXA9, HOXB8, HSF1, HSF4, HSPA1A, HSPA4, HSPB2, HSPH1, HTR1D, HTR7, HYOU1, ICA1, ID3, ID4, IDUA, IFNAR1, IFNAR2, IFT88, IGFBP6, IKBKG, IL13, IL9, INCENP, ING1, INPP4A, INSIG1, IPO4, IRF3, IRF5, ITGA6, ITGB5, JUN, KCMF1, KCNE1, KCNJ4, KCNMB1, KCNQ2, KDM1A, KIAA2013, KIF1B, KIF2C, KIF3A, KIF4A, KLF12, KLF13, KLHL24, KRT71, LAMB2, LBP, LDLR, LIFR, LIMCH1, LMAN1, LMO7, LRP6, LRRFIP2, LSM14B, LTK, M6PR, MAL, MAOA, MATK, MC5R, MCAM, MCM4, MCM5, MDFI, MDH1, MEF2D, MEIS2, MELK, MERTK, MGST1, MMP17, MOB1B, MOGAT2, MPDZ, MRAP, MRPL20, MRPL50, MRTFA, MSX1, MTA2, MTF1, MTHFD2, MTIF2, MYH10, MYL11, MYL9, MYLK, MYOG, MYOZ1, MYT1, NACC2, NAV2, NCAPH, NDC80, NDRG1, NDUFA6, NDUFS1, NDUFS4, NEDD1, NEDD9, NEK4, NELL1, NFIC, NFS1, NLK, NONO, NOTCH2, NPM3, NPNT, NPPA, NPTX2, NR1H4, NR2C2, NR2F1, NSD1, NSMF, NTF3, NUDT21, NUMA1, NVL, NXF1, OGG1, OLA1, OSBPL5, OTULINL, OXSM, OXT, P2RX1, P4HA1, PABPN1, PACS1, PAPSS2, PARD3, PARG, PARK7, PAX8, PCSK6, PDE8A, PDGFRA, PDIA3, PDK1, PDLIM4, PER2, PEX14, PEX6, PHC2, PHOX2B, PHTF2, PIGR, PIGX, PINK1, PIP5K1A, PKNOX1, PLA2G7, PLEKHO1, PLPP3, PMP22, PNLIPRP2, POLA1, POLR1B, POLR1D, POLR3A, POP4, PPP1R14B, PPP2R1B, PPP2R5C, PRAF2, PREPL, PRKCA, PRMT3, PRMT5, PROX1, PRRT2, PSCA, PSIP1, PSMB4, PSMC3IP, PSMC4, PSMD2, PSME3, PTGFRN, PTK2, PTPRN, PTPRO, PTPRR, PTX3, PUF60, PUM3, PYCR2, R3HDM1, RAD23A, RAD51B, RAI1, RALGPS2, RBM15, RBM4, RBP1, RCC1, RECK, REST, REXO1, RGS5, RGS7, RIPK2, RIT2, RNASE4, RNF6, RNF7, ROCK1, RPL10, RPL32, RPS15, RPS25, RPS4X, RPS6KA1, RPS6KA4, RPSA, RRAD, RRAS, RRM2, RRM2B, RUNX2, S100A10, S100A13, S100A16, S100PBP, SAA1, SAA2, SACK1G, SAP18, SAP30, SCNM1, SCP2, SEC14L2, SEC16A, SEC23A, SEC31A, SELENBP1, SERP1, SERPINH1, SETD2, SF3B3, SFRP1, SFTPC, SH2D2A, SLBP, SLC10A6, SLC22A12, SLC25A5, SLC26A1, SLC2A1, SLC34A2, SLC35A2, SLC4A4, SLC6A4, SLC7A11, SLC9A1, SLC9A8, SLK, SMAD5, SNAI2, SNAP23, SND1, SNX2, SOAT2, SOCS3, SOS1, SOS2, SOX15, SP3, SP4, SPAG5, SPRED2, SPRR2B, SRPK2, SRRM2, SRSF10, SSBP1, SSBP2, SSTR3, ST3GAL2, ST3GAL3, ST7, ST8SIA1, ST8SIA2, ST8SIA3, ST8SIA4, STAT5A, STIM1, STK39, SULF2, SULT1A1, SUZ12, TACC3, TANC1, TAX1BP1, TBL1X, TBX2, TCF20, TDO2, TEAD1, TENM1, TENM2, TERF1, TET1, TFF1, TFF3, TFPT, TGFA, TIMP2, TLE4, TMEM37, TNFAIP1, TNFAIP6, TOM1, TPD52L2, TPST2, TRA2B, TRADD, TRAF3, TRIM37, TRIO, TRPC4, TRPM7, TSPAN12, TST, TTK, TWIST2, TXLNG, UBA5, UBE2V2, UBR1, UBR3, UBR5, UFD1, UFM1, ULK2, UNC5C, USF1, USF2, VAMP3, VAMP5, VHL, VLDLR, VPS53, WARS1, WASF2, WNK1, WNT1, WNT10A, XRN2, XYLT2, ZAP70, ZBTB16, ZBTB35, ZC3H12C, ZG16, ZNF106, ZNF281, ZNF292, ZNF622, ZW10
Column: Table1.XLSX-Metacore-SGZ-vs-SVZ-Unnamed_3
Caption: Click here for additional data file

Genes (101): APP, ARNT, ARX, BTF3, CELF2, CHD1, CHD8, CHFR, COPS5, CPSF3, CRAMP1, CREB3L1, DDX5, DLX1, DLX2, E2F5, EBF3, ECT2, EDF1, EED, ELAVL2, ELL2, ELP3, EPAS1, ESR2, ETS2, ETV1, EZH2, FAM120A, FEZF2, FOXO3, GSC, HDAC5, HES6, HMGN5, HOXA2, HOXA7, HOXB9, HOXC9, HR, ID2, ID3, ID4, INTS9, IRF8, KLF10, KLF13, KLF4, KLF5, LHX9, LITAF, LMO4, MAPK8IP1, MBD4, MCM3, MEF2A, MEF2C, MRTFA, MYT1, NCOR1, NCOR2, NEUROD6, NONO, NR2F1, NR4A1, NRIP1, NUDT21, NXF1, PDCD4, PER1, POLR2H, PPARG, RBL1, RERE, RUVBL1, SETD2, SMAD1, SMARCA2, SMARCC1, SMARCE1, SOCS2, SOX11, SOX2, SOX4, SP3, SP4, SRRT, SRSF3, TBL1X, TCF3, TDP2, TFAM, TIA1, TLE1, TLE3, TRIM25, TULP3, TWIST1, USF2, ZBTB16, ZIC1
Column: Table1.XLSX-Metacore-GCL-vs-12CL-Unnamed_3
Caption: Click here for additional data file

Genes (85): AEBP1, AHR, ARID3A, ARNT, ARX, ATF7IP, ATRX, BATF, CBX7, CELF2, CITED2, CNOT4, CREBZF, CRTC2, CSTF3, DAXX, DDX6, DLX2, DPY30, E2F4, E2F6, ELF3, EPAS1, FEZF2, FLII, FOXD3, FOXK1, FOXP1, GPS2, HDAC7, HDAC9, HES5, HES6, HSF1, HSF2, ID1, ID4, IKBKG, IRF1, IRF2, JARID2, JMJD6, LDB1, LHX2, MBD2, MEIS1, MEOX1, MLLT1, MSH6, MSX1, MTA2, NAB1, NFE2L1, NFIB, NFIC, NFIL3, NFIX, NFYC, PAX6, PHF19, PIAS2, PNRC2, POU3F4, PPARGC1B, RARG, RBFOX2, RUNX3, RXRB, RYBP, SATB1, SETD2, SETD7, SF1, SMARCA5, SOX1, SOX2, SOX4, SRRT, TBX21, TRIM33, TXNL4A, UPF1, USF1, ZFHX3, ZFP36L2
Column: Table1.XLSX-Metacore-OB-vs-12CL-Unnamed_1
Caption: Click here for additional data file

Genes (119): AHR, AIRE, ARID3A, ARNT, ARNT2, ARX, ATF7IP, ATRX, BATF, BAZ1B, BRMS1, CBFA2T2, CBX7, CD2BP2, CITED2, CNOT1, CNOT7, CREBZF, CRTC2, CSTF3, CUX1, CUX2, DAXX, DHX9, DLX1, DLX2, DMTF1, DR1, E2F4, E2F6, ELF3, ENO1, EPAS1, EYA2, FAM120A, FOXD3, FOXP1, GLIS1, GTF2IRD1, HDAC9, HES5, HES6, HEY2, HNRNPD, HOXA7, HSF1, HSF2, ID1, ID3, ID4, ING4, INTS6, IRF1, IRF2, IRF7, JARID2, JMJD6, KDM5C, KEAP1, KLF16, LBH, LDB1, LHX2, MBD2, MEIS1, MEOX1, MORF4L2, MSI1, MSX1, MXD4, NAB1, NEUROD6, NFE2L1, NFIB, NFIL3, NFIX, NFYC, NOTCH2, OLIG1, OLIG2, PABPC4, PAN2, PAX1, PAX6, PBX3, PER2, PKNOX1, PNRC2, POLR2K, POU2F3, POU3F4, PPARGC1B, RARG, RBM39, RNPS1, RUNX3, SERTAD2, SF1, SFSWAP, SMARCAD1, SMYD1, SNAI3, SND1, SNRPE, SOX1, SOX2, SOX4, SRRT, TBX21, TIA1, UPF1, USF1, WTAP, XRN2, ZFP36L2, ZHX1, ZIC1, ZIC2, ZKSCAN1
Column: Table1.XLSX-Metacore-OB-vs-12CL-Unnamed_3
Caption: Click here for additional data file

Paper: PMC4270183
